Source: Rummagene, which extracts columns of genes from supplementary tables. Genes are given as human symbols even where the study used another organism, and not in the table's order.

Genes (515): OSBPL3 TH GSTT1 PPM1F ASB9 MAT2B NNMT SPATC1 MARCKSL1 RBP1 SAMHD1 MUC20 SRRT RRM2 FIS1 CLP1 TXLNA OCM2 CBR3 TXNDC2 AK1 REEP5 THOP1 HK2 DAZAP2 BCAT1 TACC3 GCK ATG4B NGB CABP5 SHQ1 APPL1 OPLAH ADH5 HSPA14 ALDOA PDK1 PSME3 CSNK2B GGA3 SHCBP1 RAB4B CLVS1 GLO1 SRA1 IKBKB NMRK1 NECAB3 ZNF573 SPART VAT1 KLHL1 PHKA1 CAPS PCBD1 PPM1G GADD45G ODC1 ATP6V1E1 POGK CCDC117 DIABLO EIF4G3 RNH1 CIRBP ECHDC1 SEC14L2 IDO2 PDCD2 API5 KDM1A FABP5 GDPGP1 LAMTOR5 ACSBG1 FTH1 STX8 AKT1 TTC9 RTRAF SNX4 C19orf73 PHGDH PHPT1 TTC1 SPANXN2 FAP NUDT5 PPP2R1B ESD PKIA HRAS PPIA CFL2 CNPY4 TBCC SCLT1 IDH1 DNAL4 CLIC4 PRDX4 PUS3 AVEN PGD MRFAP1 HK1 RAB9B APBA1 GPS1 ARPP21 APOC3 FABP2 NTAQ1 HSPA12A ABRACL TRIM16 ALDH1L2 OGFOD1 PRB1 RCAN3 BLVRB GCLC KCTD14 GPHN RABL2B TPMT IFIT5 PMM2 SRR SERPINE1 IDI1 CCDC184 AKR1C4 NAMPT CCT4 TXNL1 ANXA9 DNAJA4 MAGI1 PFKFB3 AIF1L ZBTB16 RUVBL1 CTBP1 HACE1 BCL2 STIP1 ANKRD45 ALDH1A3 CPNE8 HSPBP1 PNMT ALDH4A1 RAB2A RAB31 ADH1B CAPN2 FAM124A PPP1R9A NAP1L1 SLC39A10 ZFYVE16 ANKHD1 FAM9C CENPK PDCD6IP MAP1LC3A INMT UBE2J1 E2F2 NAPG VAMP4 CABS1 LRRFIP1 ELOB USP5 IL38 DFFA PSMD7 PAK3 TXNDC15 MCL1 BASP1 CASTOR2 SRM NUDT22 CIB3 HDDC2 PDIA2 MZT1 UBE2N SEC14L5 WARS1 TUBGCP4 PGK1 SERPINI2 CINP CKM PAK1 NCF1 HCN1 TP53I3 SRP19 TMEM167B DUSP12 BIN2 PPIH HNRNPCL1 NME1 AKAP8L CSTPP1 NCALD DOHH ENTR1 BLMH TOMM6 CETN2 HACL1 PAPSS1 CHD4 ME1 DAB1 CBLN1 USP13 ANXA6 MARCKS RPLP2 KHDC1L FEM1B ZCCHC8 GART SAE1 RACK1 MSN FKBP4 NT5C2 TNFAIP8 FAS YOD1 NAE1 PANK3 DBNL UCHL3 MSRB2 RAB25 SS18L2 CIAO1 ALDH1L1 HEPHL1 GORASP1 UBE2C PEA15 IRGC OXR1 UBQLN3 CCT5 PTPRD ZNF783 UNC45A EIF4A1 TSPY3 PTGR2 SPA17 TNNC1 VCL PYCR1 SH2D2A G6PD KIZ NCK1 OGA PPP1R1C SPR SYNGR1 PRKCQ ASB15 HBZ EIF2B1 ENOPH1 PILRA ACOT7 GOLGA1 POLB HEBP2 CCT7 ANXA3 ZBTB7C GDI2 ACOT12 HECW2 SFMBT2 MIOX TACC1 PCMT1 TXLNB DHFR ARL1 HSPA2 XRCC4 PRMT5 STAU2 UBE2D1 HOPX PFN2 METTL16 RAB1B SYAP1 GMPR NCKIPSD ZNF746 NDUFS3 CCDC6 APPL2 SPEG LGALSL FAHD1 EXOSC7 PRMT3 GARIN1A MRFAP1L1 PQBP1 HENMT1 HNMT ECE2 DNAJC7 NAT1 UQCRB PPIE POLE3 PLS3 SHC1 GPD1 VAT1L ALDH1A1 UBE2D3 CT55 KCNK1 MYLK SATB1 PRM3 PRPS1L1 AKR1B10 HVCN1 FBXO21 SIRT1 FBLIM1 ACY3 MTMR14 GCLM SUFU FLAD1 CCDC102A PSMA5 UBE2Q1 ADRM1 BCCIP ACBD6 CYP2J2 SEC14L4 PRUNE1 NFIX HSPA1A CATIP SCRN1 TMOD2 SYCE2 AP1B1 MT1E RPSA ATP6V1C2 FMO5 PVALB POLR1C TMED8 RUVBL2 IGL CRYBB1 TGM4 RPA3 ATIC TCP11L1 ADPRHL1 CALML6 ANP32B ADIPOQ HPCA KCTD9 USP10 GLRX FCGR3A FKBP5 DHX32 TMEM248 GAB1 CRNN PSMB6 CAMP CCDC122 TPP2 ME3 ANKRD49 CNST TLK1 TRIP10 USP7 CCT8 RAB4A CPNE4 CDKN2A COMT HSPD1 RTCA HSD17B14 ATG4A MYBPH UAP1 NUP62CL PRTFDC1 CFAP36 IFT27 DCN CRYBG2 PTP4A2 JOSD2 IARS1 PEPD UBXN7 REXO2 TMEM222 AHCYL1 TPM2 PDCD5 KCTD2 TSC22D2 DAP GRHPR AKR1A1 SCIN EYA1 APOC1 ISG15 XAGE2 NLN AGTRAP MEA1 HSP90AB1 HAUS1 SULT2A1 CASQ2 GGA1 MPC1 TOM1 LYPLA1 BIN1 DNAJC12 HMGN5 HEPN1 LZTFL1 OGDH ASPH RBMS3 APOBEC3C GSTM1 RABL2A ARMC9 SH3BGR CZIB HERC3 PSMD10 CLIC1 ALDH9A1 FLNB TSSC4 RBM39 CUTA SMPX DMC1 YWHAQ ACTN4 SH3BP1 HBA1 CA13 SET MOSPD2 RNPEP AKAP8 MOCS2 TSNAXIP1 KRT8 PRKAR2B GDI1 STUB1 FKBP15 PGK2 PRMT1 EIF4EBP1 APOO MAP2K2 SSB HSPA6 BDH2 SH3GLB2 PDZK1 IVNS1ABP PCP4L1 MCM6 RFPL3 UPP2 IL36A RPS27A PGP SYT9 SEC13 PAIP1
Column: DataSheet_1.xlsx-Identified_P7C3_target_proteins-Name
Caption: The names of the repository/repositories and accession number(s) can be found in the article/ **Supplementary Material**  Click here for additional data file

Paper: PMC8252887
